Paper: PMC7013657
Gene lists read by software from the paper's tables and supplementary files (Rummagene). Names were converted to human gene symbols, whatever the organism studied; row order is not kept.

Column: ijms-21-00539.nxml--Antibody
Caption: showed that hemmule is composed of endothelial, hemopoietic, and mesenchymal cells, as depicted in **Table 1**  Distribution of cell markers in hemmule and vesselsα-ActinActinCD146CD90CD133CD150Collagen-1FibronectinLYVE-1NanogOCT4RECA-1REXO1SOX2SSEA-1vWF
Genes (9): FUT4, LYVE1, MCAM, POU5F1, PROM1, REXO1, SLAMF1, SOX2, THY1
